Gene lists read by software from the paper's tables and supplementary files (Rummagene). Names were converted to human gene symbols, whatever the organism studied; row order is not kept.

Genes (8): EGFR, FANCG, WT1, RUNX1, CTNNB1, PIK3R1, TP53, PTEN
Column: 12885_2020_7699_MOESM1_ESM.docx-0-Blood_cfDNA
Caption: of control showed that there were no genes more than 3% in frequency (Supplemental **1**)  Additional file 1: Supplemental 1. The next-generation sequencing and the digital PCR analysis in control 1 to 10 (Crohn: 1–5; UC: 6–10)

Genes (6): BRAF, ATM, WT1, AR, RET, PIK3R1
Column: 12885_2020_7699_MOESM1_ESM.docx-0-Blood_cfDNA_1

Genes (6): ATM, KIT, RUNX1, PDGFRA, STK11, SMAD4
Column: 12885_2020_Article_7699.nxml--Unnamed_8
Caption: analysis of tumor tissue DNA showed the following results: in case 1, TP53 was **2**  The next-generation sequencing and the digital PCR analysis in case 1 to 10BRAF–ERBB2ARKITRUNX1MAP 2 K4

Genes (5): BRAF, ERBB2, AR, RUNX1, KIT
Column: 12885_2020_Article_7699.nxml--Unnamed_9
Caption: analysis of tumor tissue DNA showed the following results: in case 1, TP53 was **2**  The next-generation sequencing and the digital PCR analysis in case 1 to 10BRAF–ERBB2ARKITRUNX1MAP 2 K4

Paper: PMC7712625
